Paper: PMC12307202
Source: Rummagene, which extracts columns of genes from supplementary tables. Genes are given as human symbols even where the study used another organism, and not in the table's order.

Column: fvets-12-1616533.nxml-Table_3-Genes
Genes (76): TOP2B ADIPOQ IGF1R KMT2D BMPR1B DDC PLAG1 PITX2 ORMDL1 STAT3 CTSK HTR4 PDGFD HOXB13 LPIN1 PRKAA2 MAP3K5 OLFML3 FGF5 LEP PRL CAPN3 PDK4 CD8B APOA5 JAK1 PRNP PIK3R1 GHRHR CAP2 MSTN PROP1 POMC IGF2BP1 CAST DGAT1 PTPN3 GLIS1 ETAA1 BAG4 CYP17A1 CREB1 MC4R GHR RETN CTNNA3 PIGY AHSG KLF15 IGF1 SLC71A1 FST HMGA1 LRRFIP1 IGFALS SSTR1 CHCHD7 FAM184B PPARGC1A KAT6A CDH18 UCP1 MEF2B SIRT7 RAB44 SSTR5 MYF5 CYP2E1 NCAPG FADS3 LIPE BMP4 BMP2 ZNF395 NSMF FTO
